Gene lists read by software from the paper's tables and supplementary files (Rummagene). Names were converted to human gene symbols, whatever the organism studied; row order is not kept.

Genes (521): DDX5 CHIT1 ST14 FABP5 MTUS1 ITGA7 CD101 SPP1 ARMC10 RCAN3 RAB10 LRMDA RUMY3 TBC1D10C GAS2L3 SELPLG ADA NEIL1 ADARB1 PSTPIP2 EIF3L PDXK WDR91 ZNF217 ANGPTL6 MYO1F SOAT1 PTP4A1 MR1 FAM20A PLEKHA5 PHLDA1 DOCK5 TDRD6 RAP2B MMP12 RHPN2 IL22RA2 VEGFB RAC1 H6PD KCNC4 TREM2 CCDC86 CCR2 SLCO4A1 TMCO6 RETN ACSS2 TLE4 ARHGAP21 BSG TRAF3 NAA30 EPHB2 CDH1 CYFIP1 HCCS CD68 ASGR1 CNIH1 OPTN STARD13 PAQR5 TBC1D3L LANCL3 DNAJC10 CSRNP3 ASRGL1 SPINT1 LAMP2 SLC12A8 SPATA13 HLA-DQB2 CASC3 ADAM23 TRAF3IP3 FZD7 CCSER1 NBPF12 FRRS1 ISG15 AHRR OSTM1 FXYD5 EDNRB RBM39 RPL4 CITED2 GRK5 GPR160 CTSC TMEM71 TMEM169 FTH1 PCDH20 CD300LF NKIRAS1 FUT4 IGBP1 CYP27A1 PPA1 CDCP1 TMEM70 MAN2B2 LGALS3BP POGZ C1orf162 MPP3 MEF2A PSMC4 LAS1L ECH1 LMO7 CCR6 CCL3L3 HSD17B10 ARPC3 CDKN1A MORF4L2 TSPAN14 CREM CLEC5A DAB1 HEXB C1orf21 NOL4L SEMA4A SYT6 SMOX TMEM65 S100B E2F3 PNPO AQP9 ABCB1 UPK3BL1 AOAH AGO1 PHF6 MAN2A2 ARL4C IL1RN LNPK SLIT3 SRA1 ASH1L RGS1 POLR2J3 ARHGAP24 NBPF19 ABCC6 WDR41 PTAR1 RAD50 PREX2 GNPAT FGR AXL PLCL1 CHST13 RBMX LGALS3 GRAMD4 GRAMD2B MYO1B CCL4 MYO1G MAFF GSDMD SULT4A1 EXOC3 TNS1 BCL2L13 SLTM PHLDB1 MSS51 SMAD5 EMP1 TNFRSF21 SYTL3 C1RL KLRC4-KLRK1 NUP98 FPGT MAP2K1 FJX1 APP CYB561A3 PLXNA1 TUT4 SMURF1 DDIT4L KCNQ1 CD52 MIDEAS TRPV2 SOX4 COPS5 RER1 ALOX5AP HAUS4 CD82 DOP1B DPF2 SYNM CDC50A SPART HM13 RASA1 PIGA BRD2 RPS6 SRRM2 PRDX2 PHC2 LRIF1 LNX1 BCAP31 WIPF1 IMPA2 PCNX1 SIL1 ZDHHC3 STIMATE-MUSTN1 CHLSN PECAM1 PRDX4 GUCY1A1 YIPF5 PCMT1 SLC8A1 PRPS2 ZC3H12C ZNF780A RBM6 GPR27 INSIG2 KDM5D CTTNBP2 HGSNAT CLEC19A MDM4 SIPA1L1 RAB34 TRPC4AP BIN2 SNX24 GLUL PTPRS PTER KMT2C INPP5B ASB2 NPIPB15 PRKCH ALG1 CD109 ICOSLG FAM149A FLT1 CARD9 CRAT C5AR1 BICD1 LRRFIP1 HIPK1 AHCYL1 ZCCHC8 TIMP3 ZNF266 CUEDC1 YWHAH MAST4 MBD6 BCL2A1 OGT GABRE CARD16 SOCS3 SFMBT2 PFKP PDHA1 MACF1 PPIL3 ARRDC1 SSR1 REEP1 NPC2 SRM TGM5 GALNT1 AMPD3 PTPN13 MKNK1 SLC29A1 WSB1 IVNS1ABP DDX11 ATP11A ADGRG1 LYZ PTPN18 SIRAL2 ADAM19 TMEM144 AP1B1 RASAL1 NAA10 PIH1D1 CEBPZ AGPS DDIT3 THOC3 DGKD IL2RG SH3BGRL ZFPM1 LPL YY1AP1 FCGR2B RGS18 RAB5A TREM1 VTA1 FCGR1A IRF9 ZNF689 APBB3 DDB2 MAP3K2 FAM219B DENND4B RASA4 TMC8 CMTR1 CHN2 TESC SMAD3 RUFY3 GPRIN3 PRAM1 ADD1 SON SLC39A11 CLSTN3 CLNS1A ELF2 HEG1 HP1BP3 PPP1R21 DHCR7 TES PTCRA MOSPD2 FLNB TESMIN TNFRSF13C VSIG4 NECAB3 ARL4A CALHM2 MCRIP1 ANAPC11 ARHGAP9 MAOA TMEM131 CTNNA1 PANK1 ISCU PCK2 TNFRSF9 GPNMB ARHGEF16 TACSTD2 SEMA4D MOB3C ARPIN CACNB1 ZFP36L1 LY96 FZD1 FKBP1B SOD2 VAT1 CCL2 PIN1 CTSD RUNX1 ELOB TENM4 SLC4A7 RIN1 ARHGEF5 FEZ1 DUSP14 STBD1 SCRIB HDAC1 ATP6AP2 CACNB4 PGK1 SMC1A MTMR3 COLGALT1 TUBB6 ABLIM1 GNB5 IFI6 BRCC3 MATK MPP1 TRIM36 USP4 RNF24 ENPP2 ABCG1 NCAM1 SP140 SUCNR1 GOLGA8A DHTKD1 PDGFA VPS13A LRRC37B CADM1 FRMD4A CD6 PLAU RYK VPS37B LHFPL2 ARHGAP22 FLNA WFS1 PABIR2 SLC16A10 CD86 GNB4 EXOSC10 LRRC8B GANC ACAP1 ATP5PD VMA21 TRIB2 PDLIM7 PDE3B PNPLA4 CHD2 FCRLB TCN2 BEX3 ARHGEF12 PNPLA7 DHRS1 ZDHHC9 F13A1 LGALS1 TMEM64 DNAJC13 RNPEP SERPINI1 MYO1E HLA-DQB1 SPAG16 CPVL SLC25A3 STK32C CCL3 USP7 TAF1D ASGR2 MMP25 TMEM138 FUT7 COXFA4L3 PLAC8 RING1 MEFV TAL1 TCEAL9 SLC44A1 TMEM230 OLFML3 MAGEH1 COL6A1 ELL2 FOSB RAB13 ZNF106 AGPAT3 MARVELD2 NCF4 CMPK1 NPIPB5 ATM RPA3 CD44 P2RY11 CDPF1 LONRF3 ZNF804A TMTC2 FNBP1 TMEM255A FN1 RHOB HSPA4L SEMA4C ITGAL ABCC1 ZNF641 IDH3B STEAP3 ZXDC ZNF880 TMEM192 TPCN1 SIRPB2 PDE3A
Column: 401_2023_2568_MOESM2_ESM.xlsx-Table_S5-Supplemental_Table_5_Common_DEG_shared_between_TREM2_WT_versus_TREM2_knockout_KO_iMGLs_and_NHD_versus_SB_CTRL_iMGLs
Caption: Supplementary file2 (XLSX 770 KB)

Genes (479): FEZ1 MAPK1 TAL1 MAP2K2 IRF1 TAB1 NOTCH1 ECSIT ITGA5 CCRL2 GPI CD33 CCND3 ATG10 HRAS DUSP6 MASP1 CREB5 BTK NUP107 CFI CD81 YTHDF2 PRKCD MUC1 TRAF3IP3 NFATC3 NFATC2 HLA-A IRF5 NEFL CD83 SPP1 MCAM BCL10 IRF8 IL1R1 MAPKAPK2 ITCH SPA17 IL17RB AIRE JAK2 TLR3 GLMN NFKB1 FCGR2A SIGLEC1 RIPK2 NFATC1 FCGR1A COLEC12 CD40 PPARG REPS1 LTK APP CFD SERPING1 TIRAP TNFSF13 MARCO CR1 TNFRSF14 THBS1 TREM2 CXCL11 CT45A1 IL12RB2 ITGA2B CXCL1 LILRA1 S100B CHUK F2RL1 ETS1 CD37 C3AR1 UBC IL1RAPL2 LCP1 CD63 SLAMF7 ICAM2 TYROBP RHOH S100A12 PSMD7 KIT PECAM1 SH2B2 CSF2RB TBK1 TICAM2 HLA-B LILRB2 CYTIP CD247 CXCR4 VEGFA THBD TNFRSF11B CD68 REL IL17RA MERTK CKLF IFIT2 BST2 SIGIRR TNFRSF1B CARD8 HLA-DRB3 CASP8 TNFSF10 IFI16 PLA2G6 CXCR1 CCL2 STAT5B SELPLG ZNF205 NLRC5 NOD2 CD164 IL11RA FCGR2B ENG NCK2 LRP1 JAML MAVS IRAK1 ICAM3 C1QBP MFGE8 CD53 ELK1 BCL2 CXCL14 PRKCE ATF2 IL6R IRAK4 ITGA2 RUNX1 IFI27 EBI3 C1QB CXCL8 CD9 ITGB3 HLA-DPA1 C1S CX3CR1 CD44 CD276 CLEC4A FLT3LG SYT17 CD4 CD48 TLR9 A2M KLRC2 POLR1G SYK MAPK14 CD58 AXL CTSS FPR2 TRAF6 TNFAIP3 NCF4 SPN RIGI IL33R ITGB4 TAP2 SLC11A1 IL15 TLR7 PSMB7 HMGB1 ISG15 TP53 IL12RB1 MX1 SELL STAT2 C7 BMI1 OAS3 BID CD84 ENTPD1 ITGA6 VEGFC TNFSF4 RELA IL32 IFITM2 CCL3 HLA-DRA MEF2C ATF1 LY96 FCER1G ARG2 CTSL FOXJ1 CLEC7A IL1R2 PDGFC TCF7 TYK2 CD163 CSF3R MAP3K7 CMKLR1 MICA CREB1 MAP3K5 CD99 CDH5 BST1 LILRB1 ITGB2 TFE3 LILRA5 CXCL12 TNFRSF10B DUSP4 RORA NOD1 CTSH ANXA1 ICOSLG CSF1R MAP3K1 NCAM1 PDGFRB IRF3 TNFRSF11A CLU SMAD3 CX3CL1 CXCL16 TICAM1 EP300 IGF2R AIF1 CCL4 TANK GTF3C1 C3 IL1RAP HCK PYCARD IGF1R EWSR1 TXNIP EPCAM NFKB2 LAMP2 HLA-G C5 IL1B MAP2K4 PSMB8 IFNAR2 CD47 BCL6 RELB CCL5 C1R IFNAR1 JAK1 EGR1 CD59 CD74 IFIT1 NLRP2 ITGA1 CD55 CCR1 IKBKB CD22 CCL19 CD36 BAX TLR1 CREBBP LRRN3 RUNX3 CXCR2 S100A8 MAST2 F12 IRF2 JAK3 PIK3CG TNFSF13B AKT3 MICB C1QA FN1 IL15RA PRF1 PNMA1 STAT1 PIK3CD ITGAM GNA13 JAM3 TPSAB1 CD46 CD8A CARD11 APOE SMPD3 HLA-DQA1 FLT3 TFRC IRAK2 PTGS2 SH2D1B MPPED1 HLA-DMB FADD TGFB1 FOS MSR1 POU2F2 CD38 TRAF2 LGALS3 ABL1 ADA HLA-DQB1 TOLLIP PLAU CD180 NFKBIA ULBP2 IKBKE IL34 CCL3L1 CDKN1A LILRB3 CASP1 C4B LTF ISG20 TLR5 CXCL5 C2 MAP2K1 MAF IL16 CEBPB TARP RPS6 MAP4K2 STAT6 LYN IL18 ATG12 ITGAE PTGDR2 NT5E IL3RA HLA-DOB TRAF3 PIN1 ATG16L1 MAPK11 CARD9 DOCK9 TNFRSF1A CD274 IL13RA2 MRC1 TAP1 PTPRC MYD88 ITGAX HAMP STAT3 BCL2L1 ANP32B ATG7 PSEN1 ABCB1 TAPBP HSD11B1 CFB CD86 CYFIP2 HLA-DPB1 PSMB9 IRF7 IFI35 MR1 CD200 CSF1 ST6GAL1 PSMB10 ALCAM OLR1 LY86 PSEN2 CD34 CIITA ICAM1 ATG5 FCGR3A TNFRSF13C HAVCR2 CXCL2 TNFRSF10C IL6ST CYBB SMAD2 STAT4 NRP1 TFEB NLRP3 ITGA4 COL3A1 INPP5D MIF TLR10 TLR4 RNF135 ITGAL GNLY IFIH1 IFNGR1 IL13RA1 HLA-E CD8B CYLD SBNO2 CDH1 IKBKG LAIR2 ADORA2A ITGB1 MAPK3 VCAM1 LAMP1 F13A1 IFITM1 HLA-C FYN CASP3 LTBR MAPK8 IL18R1 THY1 TNFSF12 PVR CD24 ATM PLAUR TLR6 IL10RA TLR2 HLA-DMA ILF3 IL4R TMEFF2 TGFB2 NFATC4 ATP6AP2 CHIT1 CD14
Column: 401_2023_2568_MOESM2_ESM.xlsx-Table_S6-Supplemental_Table_6_Differential_gene_expression_between_PLOSL_and_control_brains
Caption: Supplementary file2 (XLSX 770 KB)

Genes (167): NOTCH1 IL6ST OLR1 ANP32B NCAM1 MAP2K1 LILRB2 LTBR CMKLR1 TLR3 HLA-DMA AIF1 CD22 TGFB1 CD38 CASP1 TLR10 CD99 JAK2 CD44 HAVCR2 HLA-DPA1 TLR4 HLA-DRA PTPRC ABL1 TNFRSF1A TANK CD83 CIITA TNFAIP3 LY86 PSEN1 BTK ATP6AP2 SMPD3 S100A12 CYTIP IL13RA1 CD46 CSF3R FEZ1 IL10RA PIK3CD IRF8 MEF2C ITGA4 ITGAX CD53 CD86 IRF2 TRAF3 PNMA1 ITGB2 CD68 CD55 MAPKAPK2 IL12RB2 A2M TLR5 DUSP4 AKT3 CD58 CSF1 ILF3 ITGB4 RUNX1 IFNAR2 CXCL16 TLR2 CSF1R IKBKB PSMB7 GPI ITGA2 CXCL2 INPP5D ITGAL SPA17 RNF135 NFATC3 LILRA1 LY96 CT45A1 NLRP2 POU2F2 PSMD7 S100B LILRB1 IFIT1 CD84 CD200 CLU STAT2 CD81 THY1 IFI16 BST1 PLAUR C1QB EP300 MPPED1 CD33 SELPLG ICOSLG MSR1 CD24 FCGR2B NFATC2 IRAK1 REPS1 SYK BCL2L1 IL17RA CR1 SERPING1 CASP8 CTSL CHIT1 TOLLIP IL16 HLA-DPB1 PIK3CG C3 S100A8 IL18 LCP1 GNLY LRRN3 CYFIP2 IFNGR1 PVR IFIH1 C1QBP ULBP2 LAMP2 MERTK AXL CD180 C3AR1 CD36 STAT6 ECSIT ITGAM C2 ARG2 APP FCGR2A NEFL CTSS TREM2 IL6R IL34 LTF LRP1 MIF TLR1 TPSAB1 HLA-DMB CXCL12 F12 PRKCE FN1 CX3CR1 PLAU KIT MAP2K4
Column: 401_2023_2568_MOESM2_ESM.xlsx-Table_S7-Supplemental_Table_7_Differentially_expressed_genes_shared_between_Nanostring_dataset_and_NHD_microglia_cluster_from_snRNA-seq_Zhou_et_al_2023
Caption: Supplementary file2 (XLSX 770 KB)

Paper: PMC10175346
